Paper: PMC8635965
Source: Rummagene, which extracts columns of genes from supplementary tables. Genes are given as human symbols even where the study used another organism, and not in the table's order.

Column: fmolb-08-631152.nxml--Id; fmolb-08-631152.nxml--ENSG_ID; Table2.DOCX-0-Gene
Caption: classified as high-risk genes. In addition, details of the prognostic signature are listed in **Table 4**  Detailed information on ferroptosis-related genes for constructing the prognostic signatureENSG00000136003ENSG00000116044ENSG00000197063ENSG00000148516ENSG00000165637ENSG00000265972ENSG00000099194ENSG00000140044
Genes (8): ISCU JDP2 MAFG NFE2L2 SCD TXNIP VDAC2 ZEB1

Column: Table1.DOCX-0-gene
Caption: Click here for additional data file
Genes (100): ACO1 ACSF2 ALOXE3 ANGPTL7 ANO6 ARRDC3 ASNS ATF3 ATG7 ATP6V1G2 AURKA BID CA9 CAPG CAV1 CDKN1A CDKN2A CDO1 CHAC1 CISD2 CXCL2 DDIT4 DRD5 DUSP1 ENPP2 FANCD2 FLT3 FTH1 GABARAPL1 GPT2 HBA1 HELLS HIC1 HILPDA HRAS HSPA5 IL33 IL6 ISCU JDP2 JUN LPIN1 LURAP1L MAFG MIOX MT1G MUC1 MYB NCOA4 NFE2L2 NFS1 NGB NOX4 NOX5 NRAS OTUB1 PCK2 PHKG2 PLIN4 PML PRDX1 PRKAA2 PROM2 PSAT1 PTGS2 RPL8 RRM2 SCD SIRT1 SLC2A12 SLC2A3 SLC2A6 SLC2A8 SLC38A1 SLC3A2 SLC40A1 SNX4 SQSTM1 SRC STAT3 STEAP3 STMN1 TFAP2C TFR2 TFRC TLR4 TNFAIP3 TP63 TRIB3 TSC22D3 TXNIP TXNRD1 VDAC2 VLDLR WIPI2 YWHAE ZEB1 ZFP36 ZFP69B ZNF419
